Paper: PMC5542228
Source: Rummagene, which extracts columns of genes from supplementary tables. Genes are given as human symbols even where the study used another organism, and not in the table's order.

Column: oncotarget-08-45793-s005.xlsx-D1-Unnamed_0
Caption: mTOR pathway components caught our attention. MS identified 30 proteins associated with mTOR pathway (**Supplementary Table 4_D1**)
Genes (30): AKT1, AKT1S1, AKT2, AKT3, CAB39, CAB39L, EIF4B, EIF4E, EIF4E2, EIF4EBP1, IGF1R, MAPK1, MAPK3, MLST8, MTOR, PDPK1, PIK3CA, PIK3R1, PRKAA1, PRKAA2, RHEB, RICTOR, RPS6, RPS6KA1, RPS6KA3, RPS6KA4, RPS6KB1, RPS6KB2, RPTOR, TSC2

Column: oncotarget-08-45793-s005.xlsx-D2-Unnamed_0
Caption: mTOR pathway components caught our attention. MS identified 30 proteins associated with mTOR pathway (**Supplementary Table 4_D1**)
Genes (6): AKT1, AKT1S1, MLST8, MTOR, RPS6KA1, RPS6KB1

Column: oncotarget-08-45793-s004.xlsx-Table_S3-Unnamed_0
Caption: expressed proteins that were statistically significant. As illustrated in the volcano plot (Figure 3A, **Supplementary Table 3**)
Genes (202): ADAM9, AGL, AGO1, AGR3, AGRN, AHNAK2, AKAP12, AKT1, AKT1S1, ALDH6A1, ALKBH5, ALPG, ANAPC10, ARHGAP18, ARPC1A, BOD1L1, C19orf53, CA13, CALB2, CASP8, CBR4, CC2D1A, CCDC80, CDA, CDC23, CDK4, CEACAM5, CFAP20, CGAS, CKB, COX7A2, COXFA4L3, CRAT, CSRP2, CTH, CTSS, CXCL5, CYB5R2, CYP51A1, DDB2, DDX60L, DENND4C, DGKZ, DHTKD1, DPY19L1, DPYSL2, EHHADH, EPS15, ERLIN1, ESRP1, ETNK1, EXOC5, FAIM, FLYWCH2, FN1, FUCA2, FUT4, FZD6, GATA6, GEMIN2, GNB1L, GPN1, GSTM3, H1-1, H1-2, H1-4, H1-5, HKDC1, HPF1, HSD17B11, HSDL1, IFITM1, IFT81, INPP5B, IQGAP3, IREB2, ITGB6, KIF14, KIF3B, KLK6, LCN2, LGALS3BP, LIPA, LMCD1, LMO7, LOXL4, LRCH1, LRRC1, LTV1, LY6D, MALT1, MAN1A2, MAOB, MARCKS, MAZ, METTL26, MKI67, MLST8, MMAB, MMP7, MPC2, MRTFB, MTDH, MTOR, MYO18A, NAB2, NDC1, NDRG1, NDUFB3, NDUFS4, NEBL, NIT1, NME7, NUDT1, NUSAP1, NXN, OAS2, OASL, OSBPL9, OTULIN, OXCT1, PANK4, PBXIP1, PCK2, PHLDB1, PITHD1, PPM1H, PPP1R1B, PRKCZ, PROCR, PSPH, PTDSS1, PTGS1, PTGS2, PYGL, RAB31, RAD54B, RAI1, RBFA, RDH10, RECQL4, RIPK2, RNASET2, RNF121, RNGTT, RPL36A, RPL36A-HNRNPH2, RPS6KA1, RPS6KB1, RUNX2, S100A4, S100A6, S100P, SACK1F, SACK1H, SCCPDH, SCRIB, SDC1, SDHC, SENP1, SLC12A2, SLC4A7, SP100, SP140L, SP6, SPAG1, SPC25, SQLE, SSNA1, STAU2, STEAP3, STRA6, STRN3, TBC1D10B, THEM6, TLCD1, TMED1, TMEM11, TMEM70, TNC, TOMM20, TPPP3, TRAPPC8, TRIM31, TRIT1, TRMT2A, TRMT61A, TTC39C, TTC9C, TYMP, UBE2L6, UBLCP1, UBXN6, UEVLD, USP36, VAV2, VIPAS39, ZBTB33, ZC3H7A, ZNF143, ZNF384, ZNF593
